Gene lists read by software from the paper's tables and supplementary files (Rummagene). Names were converted to human gene symbols, whatever the organism studied; row order is not kept.

Genes (12): FTH1, LCN2, CD44, SLC40A1, SLC39A14, SLC39A8, GPX4, FTL, TFRC, PROM2, HMOX1, SLC11A2
Column: 41467_2025_61058_MOESM8_ESM.xlsx-Fig_1K-gene

Genes (32): NOX4, ACSF2, KDM6B, HIF1A, PROM2, ATF3, FADS1, IL6, SCD, AKR1C3, MIOX, TNFAIP3, AKR1C2, ALOX5, CD44, TIMP1, ACOT1, SQSTM1, PDK4, ECH1, FADS2, CYGB, SLC7A11, DPEP1, CLTRN, PTGS2, IL1B, LCN2, AKR1C1, NOS2, CDKN1A, HMOX1
Column: 41467_2025_61058_MOESM8_ESM.xlsx-Fig2L-gene

Genes (31): FADS2, FADS1, PDK4, ACSF2, TNFAIP3, MT1G, PTGS2, AKR1C1, AKR1C3, NOS2, CLTRN, LCN2, HIF1A, MIOX, IL6, IL1B, SQSTM1, G6PD, CD44, PROM2, CYGB, ALOX5, AKR1C2, NOX4, ECH1, SCD, CTSB, TIMP1, SLC7A11, ATF3, HMOX1
Column: 41467_2025_61058_MOESM8_ESM.xlsx-Fig_3K-gene

Genes (49): HILPDA, ATF3, NR1D1, IL6, CLTRN, NOS2, DPP4, ALOX5, PROM2, BACH1, NOX4, TIMP1, IDH1, TNFAIP3, PTGS2, TP53, SESN2, LCN2, PIR, SAT1, FTL, MIOX, SLC38A1, AKR1C3, ECH1, IL1B, ACSF2, HIF1A, CD44, AKR1C1, FADS1, CDKN1A, SQSTM1, FADS2, SCD, ALDH3A2, CTSB, G6PD, PDK4, AKR1C2, RELA, PANX1, PLA2G6, HMOX1, PPARD, NUPR1, SLC40A1, SLC7A11, CYGB
Column: 41467_2025_61058_MOESM8_ESM.xlsx-Fig_4M-gene

Genes (86): CHI3L1, UTY, SLC5A3, ADH1B, APOM, CEL, IL32, KRT18, EIF1AY, CDHR5, VNN1, CYP4F2, PLG, DDX3Y, GSTA2, S100A2, HPD, KRT8, STRA6, SLC22A8, CYP27B1, SLC6A12, ALPL, SLC34A3, ADAMTS15, SMIM24, SPON1, SIM2, SLC7A6, GSTA1, PCSK1N, SUSD2, GPX2, EHF, FABP1, ALDOB, DPEP1, CYP2B6, MELTF, ZNF83, GATM, SARDH, ALB, LGALS2, FAM151A, ASPDH, ESRRB, SEMA6D, PAH, SLC12A1, KLK1, KDM5D, SERPINA1, XPNPEP2, RPS15, FTL, MT1H, SLC6A20, APOE, MIOX, CASR, PLEKHH2, PRODH2, AMN, RPS4Y1, AKR1B10, ZFY, GLTPD2, CRYAA, FTCD, FBP1, AZGP1, DAO, USP9Y, MT2A, CDHR2, PCK2, NLGN4Y, ASS1, STUM, PKLR, SERPINE2, CITED4, MT1G, DDIT4L, IL6
Column: 41467_2025_61058_MOESM9_ESM.xlsx-Fig_S3B-Top_100_genes_PC1_VST_transformed

Genes (90): ANGPTL4, F2RL3, SFN, SPSB1, GADD45B, SLC22A13, IL1R2, SLPI, C2CD4A, SLC12A3, SLC4A1, PLTP, MT2A, DUSP9, FCAMR, BCL6, HNF4A, EMP1, RASD1, FNDC4, DEPP1, S100A2, HS3ST1, OLFM4, CEACAM19, G6PC1, FOSL1, FGA, ITGB6, TMEM72, FMO1, SLC26A9, SLC22A12, NAT8, SEMA4B, REG3G, CSF3, UPP1, TMEM174, SERPINE2, NAMPT, LRG1, SLC13A2, PLA2G4F, MCCD1, ADAMTS4, RRAD, IER3, HSD11B2, SERPINE1, MT1M, LAMB3, MAFF, SECTM1, TMEM52B, COL7A1, SLC39A14, DDIT4, CTXN3, PIPOX, HECW1, KDM5D, PRSS22, SLC16A9, SPHK1, PDK4, ZBTB16, EFNA1, SERPINA3, IL33R, SLCO4A1, SOCS3, APOLD1, DDN, SERPINA1, HILPDA, KCNJ15, REG1A, APLNR, PTX3, SPRED3, LBP, ADAMTS1, ADH1B, VGF, FAM110C, ERRFI1, ABCG1, ZFP36, ANK2
Column: 41467_2025_61058_MOESM9_ESM.xlsx-Fig_S3B-Top_100_genes_PC2_VST_transformed

Paper: PMC12216340
